Gene lists read by software from the paper's tables and supplementary files (Rummagene). Names were converted to human gene symbols, whatever the organism studied; row order is not kept.

Genes (9): ADA CAMK2D ERICH1 FCGRT KRT8 MGMT PKIG SYN3 WWOX
Column: ALZ-21-e14461-s003.xlsx-Supplementary_Table_4-Unnamed_6

Genes (54): ABHD5 ACD ADA AHSA1 APOC1 CDH8 CENPK CREB3L4 CRTC2 CYP2A13 ELF5 ENAM ENKD1 F10 F7 FLT1 GJE1 HLCS IFNA2 JTB KBTBD8 KLF7 LALBA LIN52 MAN2B2 MANF MR1 N4BP1 NCAPG2 NDUFA12 NLRP6 NTNG1 OAS1 OAS3 OCA2 OR9A2 PARD6A PEX26 PIK3R5 PIP4K2A PKIG PPP3CA RBMS3 RHCG SAR1B SGO2 SLA2 SLC39A1 SPATA31E1 SPG11 SRP68 TNFRSF1B TRIML2 ZNF329
Column: ALZ-21-e14461-s003.xlsx-Supplementary_Table_14-Unnamed_2

Genes (53): ABHD5 ACD ADA AHSA1 APOC1 CDH8 CENPK CREB3L4 CRTC2 CYP2A13 ELF5 ENAM ENKD1 F10 F7 FLT1 GJE1 HLCS IFNA2 JTB KBTBD8 KLF7 LALBA LIN52 MAN2B2 MANF MR1 N4BP1 NCAPG2 NDUFA12 NLRP6 NTNG1 OAS1 OAS3 OR9A2 PARD6A PEX26 PIK3R5 PIP4K2A PKIG PPP3CA RBMS3 RHCG SAR1B SGO2 SLA2 SLC39A1 SPATA31E1 SPG11 SRP68 TNFRSF1B TRIML2 ZNF329
Column: ALZ-21-e14461-s003.xlsx-Supplementary_Table_14-Unnamed_11

Genes (21): ANO10 CACNA1E CNTN4 COPA CRYL1 DPP10 ELOVL4 GJB6 HNF1A KDM4C MGAT4C OASL PDK1 PLIN2 PPP3CA SNRK SOX4 TAFA1 TMEM132C TSPAN5 ZWINT
Column: ALZ-21-e14461-s003.xlsx-Supplementary_Table_15-Unnamed_13

Genes (17): ADA BPIFC CAMK2D DBX1 DLGAP2 ERICH1 FBXO7 FCGRT FCRL5 HTATIP2 KRT8 MGMT PKIG RCN3 RPS11 SYN3 WWOX
Column: ALZ-21-e14461-s003.xlsx-Supplementary_Table_17-Unnamed_13

Genes (58): ANO10 ANXA2 ATP1A4 BCKDHB BRD10 C12orf43 CAMKK2 CASQ1 CNTN4 COPA CRYL1 DCAF8 DENND4C DPP10 ELOVL4 GATC GLDC HNF1A ICE2 IGSF8 KCNJ10 KCNJ9 KDM2B KDM4C KLF3 KLHL5 MGAT4C NCSTN NFKB1 NTS OASL P2RX4 P2RX7 PDK1 PEA15 PEX19 PLIN2 POP5 PPP3CA RAP1GDS1 RNF34 RORA RRAGA SLAMF6 SNRK STPG2 TAFA1 TAFA4 TLR10 TMEM132C TOMM40L TSPAN5 TTK UNC119B USF1 VANGL2 VIPR1 ZKSCAN7
Column: ALZ-21-e14461-s003.xlsx-Supplementary_Table_27-Unnamed_0; ALZ-21-e14461-s003.xlsx-Supplementary_Table_27-Unnamed_1

Genes (59): ANO10 ANXA2 ATP1A4 BCKDHB BRD10 C12orf43 CAMKK2 CASQ1 CNTN4 COPA CRYL1 DCAF8 DENND4C DPP10 ELOVL4 FNDC3A GATC GLDC HNF1A ICE2 IGSF8 KCNJ10 KCNJ9 KDM2B KDM4C KLF3 KLHL5 MGAT4C NCSTN NFKB1 NTS OASL P2RX4 P2RX7 PDK1 PEA15 PEX19 PLIN2 POP5 PPP3CA RAP1GDS1 RNF34 RORA RRAGA SLAMF6 SNRK STPG2 TAFA1 TAFA4 TLR10 TMEM132C TOMM40L TSPAN5 TTK UNC119B USF1 VANGL2 VIPR1 ZKSCAN7
Column: ALZ-21-e14461-s003.xlsx-Supplementary_Table_27-Unnamed_8

Genes (25): ANXA6 BEGAIN CCDC69 CCT3 CRISPLD2 CYB5R2 DHCR24 EVL FGD6 GLMP GYPC LAMTOR2 MAST4 NDUFA12 PPFIBP2 RHBG RRP8 RTP4 SLC25A29 SLC25A44 SLC36A1 ST6GAL1 SYT9 TMEM79 VEZT
Column: ALZ-21-e14461-s003.xlsx-Supplementary_Table_28-Unnamed_0; ALZ-21-e14461-s003.xlsx-Supplementary_Table_28-Unnamed_1

Genes (26): ANXA6 BEGAIN CCDC69 CCT3 CRISPLD2 CYB5R2 DHCR24 EVL FGD6 FNDC3A GLMP GYPC LAMTOR2 MAST4 NDUFA12 PPFIBP2 RHBG RRP8 RTP4 SLC25A29 SLC25A44 SLC36A1 ST6GAL1 SYT9 TMEM79 VEZT
Column: ALZ-21-e14461-s003.xlsx-Supplementary_Table_28-Unnamed_8

Genes (53): ADA ALDH16A1 BCAT2 BCL2L12 BPIFC BST1 CAMK2D CPT1C DRG1 EIF4B ERICH1 FBXO7 FCGRT FGFBP2 FLT3LG FUT1 HNF4A HSD17B14 IRF3 KRT1 KRT18 KRT3 KRT5 KRT72 KRT73 KRT78 KRT79 KRT8 MGMT NAV2 NOSIP NR4A1 PIH1D1 PKIG PNKP PRR12 PRRG2 RCN3 RPL13A RPS11 RRAS RTCB SCAF1 SERINC3 SFI1 SLC17A7 SPACA4 SYN3 TDRP TOMM34 TTPAL WWOX ZBED11
Column: ALZ-21-e14461-s003.xlsx-Supplementary_Table_29-Unnamed_0

Genes (54): ADA ALDH16A1 BCAT2 BCL2L12 BPIFC BST1 CAMK2D CPT1C DLGAP2 DRG1 EIF4B ERICH1 FBXO7 FCGRT FGFBP2 FLT3LG FUT1 HNF4A HSD17B14 IRF3 KRT1 KRT18 KRT3 KRT5 KRT72 KRT73 KRT78 KRT79 KRT8 MGMT NAV2 NOSIP NR4A1 PIH1D1 PKIG PNKP PRR12 PRRG2 RCN3 RPL13A RPS11 RRAS RTCB SCAF1 SERINC3 SFI1 SLC17A7 SPACA4 SYN3 TDRP TOMM34 TTPAL WWOX ZBED11
Column: ALZ-21-e14461-s003.xlsx-Supplementary_Table_29-Unnamed_1

Genes (55): ADA ALDH16A1 BCAT2 BCL2L12 BPIFC BST1 CAMK2D CPT1C DLGAP2 DRG1 EIF4B ERICH1 FBXO7 FCGRT FGFBP2 FLT3LG FNDC3A FUT1 HNF4A HSD17B14 IRF3 KRT1 KRT18 KRT3 KRT5 KRT72 KRT73 KRT78 KRT79 KRT8 MGMT NAV2 NOSIP NR4A1 PIH1D1 PKIG PNKP PRR12 PRRG2 RCN3 RPL13A RPS11 RRAS RTCB SCAF1 SERINC3 SFI1 SLC17A7 SPACA4 SYN3 TDRP TOMM34 TTPAL WWOX ZBED11
Column: ALZ-21-e14461-s003.xlsx-Supplementary_Table_29-Unnamed_8

Genes (65): AAR2 ACVR2A ANGPT1 ATXN10 C5orf24 CAMLG CATSPER3 CD40 CDH22 CDKL3 CEP250 CIMIP5 CPNE1 DDX46 DLGAP4 DSN1 ELMO2 ERVV-1 ERVV-2 FIGN GDF5 GLCE GTSE1 H2AJ H4C16 INO80B JADE2 KIAA0930 MANBAL MBD5 MTCL2 MYL9 NDRG3 NNAT ORC4 PAQR5 PCBD2 PCGF1 PDIA6 PHF20 PPP2CA RAB5IF RBM39 ROCK2 SAMHD1 SAR1B SCAND1 SEC24A SKP1 SLA2 SLC66A3 SPESP1 TACR1 TGIF2 TGIF2-RAB5IF TLDC2 TP53RK TXNDC15 UBE2B WBP1 WFDC10B WFDC3 XTBD1 ZNF160 ZNF415
Column: ALZ-21-e14461-s003.xlsx-Supplementary_Table_30-Unnamed_0; ALZ-21-e14461-s003.xlsx-Supplementary_Table_30-Unnamed_1

Genes (66): AAR2 ACVR2A ANGPT1 ATXN10 C5orf24 CAMLG CATSPER3 CD40 CDH22 CDKL3 CEP250 CIMIP5 CPNE1 DDX46 DLGAP4 DSN1 ELMO2 ERVV-1 ERVV-2 FIGN FNDC3A GDF5 GLCE GTSE1 H2AJ H4C16 INO80B JADE2 KIAA0930 MANBAL MBD5 MTCL2 MYL9 NDRG3 NNAT ORC4 PAQR5 PCBD2 PCGF1 PDIA6 PHF20 PPP2CA RAB5IF RBM39 ROCK2 SAMHD1 SAR1B SCAND1 SEC24A SKP1 SLA2 SLC66A3 SPESP1 TACR1 TGIF2 TGIF2-RAB5IF TLDC2 TP53RK TXNDC15 UBE2B WBP1 WFDC10B WFDC3 XTBD1 ZNF160 ZNF415
Column: ALZ-21-e14461-s003.xlsx-Supplementary_Table_30-Unnamed_8

Genes (20): ADGRG6 AOAH ARHGEF3 ATXN7L3B CDS2 CEP120 CSNK1G3 IL7 LRRC8B MAN2B2 MEIS2 MRFAP1 MRFAP1L2 MUC6 PKIA PROKR2 S100P SASH1 TOLLIP ZNF326
Column: ALZ-21-e14461-s003.xlsx-Supplementary_Table_31-Unnamed_0

Genes (20): ADGRG6 AOAH ARHGEF3 ATXN7L3B CDS2 CEP120 CSNK1G3 FNDC3A IL7 LRRC8B MAN2B2 MEIS2 MRFAP1 MUC6 PKIA PROKR2 S100P SASH1 TOLLIP ZNF326
Column: ALZ-21-e14461-s003.xlsx-Supplementary_Table_31-Unnamed_8

Genes (51): ACTN2 ADTRP ANGPT1 BAG3 CDA DCLK2 DDOST DENND4C DNAJC19 ECE1 EDARADD EDN1 EIF4B EIF4G3 FAM43B FHL5 FXR1 HEATR1 HIVEP1 HP1BP3 INPP5F IQCM KIF17 KRT1 KRT18 KRT3 KRT5 KRT72 KRT73 KRT78 KRT79 KRT8 LGALS8 MCMBP MTR NAV2 NR4A1 PDZD2 PHACTR1 PLAC8 PLIN2 RGS10 RRAGA SCD5 SEC23IP SFXN4 SH2D5 TIAL1 TRIML1 TRIML2 UFL1
Column: ALZ-21-e14461-s003.xlsx-Supplementary_Table_32-Unnamed_0

Genes (50): ACTN2 ADTRP ANGPT1 BAG3 CDA DCLK2 DDOST DENND4C DNAJC19 ECE1 EDARADD EDN1 EIF4B EIF4G3 FAM43B FHL5 FXR1 HEATR1 HIVEP1 HP1BP3 INPP5F KIF17 KRT1 KRT18 KRT3 KRT5 KRT72 KRT73 KRT78 KRT79 KRT8 LGALS8 MCMBP MTR NAV2 NR4A1 PDZD2 PHACTR1 PLAC8 PLIN2 RGS10 RRAGA SCD5 SEC23IP SFXN4 SH2D5 TIAL1 TRIML1 TRIML2 UFL1
Column: ALZ-21-e14461-s003.xlsx-Supplementary_Table_32-Unnamed_1

Genes (52): ACTN2 ADTRP ANGPT1 BAG3 CDA DCLK2 DDOST DENND4C DNAJC19 ECE1 EDARADD EDN1 EIF4B EIF4G3 FAM43B FHL5 FNDC3A FXR1 HEATR1 HIVEP1 HP1BP3 INPP5F IQCM KIF17 KRT1 KRT18 KRT3 KRT5 KRT72 KRT73 KRT78 KRT79 KRT8 LGALS8 MCMBP MTR NAV2 NR4A1 PDZD2 PHACTR1 PLAC8 PLIN2 RGS10 RRAGA SCD5 SEC23IP SFXN4 SH2D5 TIAL1 TRIML1 TRIML2 UFL1
Column: ALZ-21-e14461-s003.xlsx-Supplementary_Table_32-Unnamed_8

Genes (68): ABCC3 ACSF2 ADGRE5 ADGRL1 ALG2 ANKRD40 ANKRD40CL APBB2 ATP6V0C CACNA1G CLDN6 DNAH5 DTX1 DYNC2I1 ESYT2 FLYWCH1 GREP1 GSR GTF2E2 HCFC1R1 IFT38 IL32 INVS ITGA3 KLHL38 LUC7L3 MMP25 MSANTD3 N4BP2 NAA60 NCAPG2 NDUFV2 NME1 NSUN7 OAS1 OAS2 OAS3 OR1F1 OR2C1 PKMYT1 PLBD2 PPP2CB PTPRN2 RAB31 RBM47 RHOH RITA1 RPH3A SDSL SEC61B SPATA13 SPATA20 STX17 TEX10 THOC6 TIGD7 TMEM116 TOB1 TWSG1 UNC5C WFIKKN2 WRN ZNF174 ZNF200 ZNF205 ZNF213 ZSCAN10 ZSCAN32
Column: ALZ-21-e14461-s003.xlsx-Supplementary_Table_33-Unnamed_0

Genes (67): ABCC3 ACSF2 ADGRL1 ALG2 ANKRD40 ANKRD40CL APBB2 ATP6V0C CACNA1G CLDN6 DNAH5 DTX1 DYNC2I1 ESYT2 FLYWCH1 GREP1 GSR GTF2E2 HCFC1R1 IFT38 IL32 INVS ITGA3 KLHL38 LUC7L3 MMP25 MSANTD3 N4BP2 NAA60 NCAPG2 NDUFV2 NME1 NSUN7 OAS1 OAS2 OAS3 OR1F1 OR2C1 PKMYT1 PLBD2 PPP2CB PTPRN2 RAB31 RBM47 RHOH RITA1 RPH3A SDSL SEC61B SPATA13 SPATA20 STX17 TEX10 THOC6 TIGD7 TMEM116 TOB1 TWSG1 UNC5C WFIKKN2 WRN ZNF174 ZNF200 ZNF205 ZNF213 ZSCAN10 ZSCAN32
Column: ALZ-21-e14461-s003.xlsx-Supplementary_Table_33-Unnamed_1

Genes (68): ABCC3 ACSF2 ADGRL1 ALG2 ANKRD40 ANKRD40CL APBB2 ATP6V0C CACNA1G CLDN6 DNAH5 DTX1 DYNC2I1 ESYT2 FLYWCH1 FNDC3A GREP1 GSR GTF2E2 HCFC1R1 IFT38 IL32 INVS ITGA3 KLHL38 LUC7L3 MMP25 MSANTD3 N4BP2 NAA60 NCAPG2 NDUFV2 NME1 NSUN7 OAS1 OAS2 OAS3 OR1F1 OR2C1 PKMYT1 PLBD2 PPP2CB PTPRN2 RAB31 RBM47 RHOH RITA1 RPH3A SDSL SEC61B SPATA13 SPATA20 STX17 TEX10 THOC6 TIGD7 TMEM116 TOB1 TWSG1 UNC5C WFIKKN2 WRN ZNF174 ZNF200 ZNF205 ZNF213 ZSCAN10 ZSCAN32
Column: ALZ-21-e14461-s003.xlsx-Supplementary_Table_33-Unnamed_8

Genes (42): A4GNT ARL6 ARMC8 BIN1 C1QTNF3 CARMIL3 CEP70 CHD7 CRYBG3 DBR1 DCBLD2 DHRS4 DHRS4L2 DZIP1L EPHA6 ERCC3 ESYT3 F10 F7 FAIM GPD2 GPR146 INTS1 KHNYN LY6L LYPD2 MCF2L MRAS NME9 PCK2 PHLPP1 PPP1R3E RABGGTA RIOX2 RXFP3 ST8SIA1 STON2 TAFA1 TARS1 TSSK4 WDR33 ZFAND2A
Column: ALZ-21-e14461-s003.xlsx-Supplementary_Table_34-Unnamed_0

Genes (41): A4GNT ARL6 ARMC8 BIN1 C1QTNF3 CARMIL3 CEP70 CHD7 CRYBG3 DBR1 DCBLD2 DHRS4 DHRS4L2 DZIP1L EPHA6 ERCC3 ESYT3 F10 F7 FAIM GPD2 GPR146 INTS1 KHNYN LYPD2 MCF2L MRAS NME9 PCK2 PHLPP1 PPP1R3E RABGGTA RIOX2 RXFP3 ST8SIA1 STON2 TAFA1 TARS1 TSSK4 WDR33 ZFAND2A
Column: ALZ-21-e14461-s003.xlsx-Supplementary_Table_34-Unnamed_1

Genes (43): A4GNT ARL6 ARMC8 BIN1 C1QTNF3 CARMIL3 CEP70 CHD7 CRYBG3 DBR1 DCBLD2 DHRS4 DHRS4L2 DZIP1L EPHA6 ERCC3 ESYT3 F10 F7 FAIM FNDC3A GPD2 GPR146 INTS1 KHNYN LY6L LYPD2 MCF2L MRAS NME9 PCK2 PHLPP1 PPP1R3E RABGGTA RIOX2 RXFP3 ST8SIA1 STON2 TAFA1 TARS1 TSSK4 WDR33 ZFAND2A
Column: ALZ-21-e14461-s003.xlsx-Supplementary_Table_34-Unnamed_8

Genes (41): ALPK2 APOC1 APOE ARMC3 BCAM BEND3 BLOC1S3 BMI1 C10orf67 C5orf15 C8orf48 CDH4 CLASRP CLPTM1 COMMD3 COMMD3-BMI1 DLC1 FNDC3A FSTL4 HACD1 KIZ MS4A2 MSRB2 MTRES1 NARS1 NECTIN2 NKPD1 OTUD1 PAX1 PDSS2 PIP4K2A SKIDA1 SOBP ST8SIA6 TIAM2 TOMM40 TRAPPC6A TRDMT1 TRMT9B XRN1 XRN2
Column: ALZ-21-e14461-s003.xlsx-Supplementary_Table_35-Unnamed_8

Genes (50): ANGPT1 AP3S2 ARFGAP3 CCDC92 CDH8 CREB1 CRYGC CSMD1 DLL3 EEF1A1 EEF1B2 EID2 EID2B FASTKD2 FBL FCGBP FNDC3A KLF7 LANCL2 MDH1B MED29 MESP1 MESP2 METTL21A MFGE8 MPHOSPH9 MTO1 NCOR2 NDUFS1 PACSIN2 PDSS2 PDZD2 PEX11A PLIN1 PTGER3 QRSL1 RBMS3 RFLNA RPS16 RRP7A SEC61G SELENOV SERTAD3 SUPT5H TIMM50 TLE3 VOPP1 WDR93 ZNF462 ZNF664
Column: ALZ-21-e14461-s003.xlsx-Supplementary_Table_36-Unnamed_8

Genes (63): ADCK2 AGK AGO2 ARHGAP33 BRAF C16orf89 C16orf96 C3orf38 CDIP1 CGGBP1 CHRAC1 CLEC5A CLIP3 CMTM8 CORO7 COX6B1 DENND11 DNAJA3 DYNC2I1 EHMT1 ESYT2 ETV2 FXYD1 HAUS5 HCST HMOX2 HSPB6 HTR1F IGFLR1 JAZF1 KIRREL2 KMT2B LRP1B MGRN1 MRPS33 NAGPA NCAPG2 NFKBID NMRAL1 PAM16 PNPLA7 PROSER3 PSENEN PTK2 PTPRN2 ROGDI SDHAF1 SEC14L5 SEPTIN12 SMIM22 TAS2R4 TAS2R5 TFAP4 TMEM178B TRAPPC9 TYROBP U2AF1L4 UBALD1 UPK1A VIPR2 WEE2 ZBTB32 ZNF500
Column: ALZ-21-e14461-s003.xlsx-Supplementary_Table_37-Unnamed_0; ALZ-21-e14461-s003.xlsx-Supplementary_Table_37-Unnamed_1

Genes (63): ADCK2 AGK AGO2 ARHGAP33 BRAF C16orf89 C16orf96 C3orf38 CDIP1 CGGBP1 CHRAC1 CLEC5A CLIP3 CMTM8 CORO7 COX6B1 DENND11 DNAJA3 DYNC2I1 EHMT1 ESYT2 ETV2 FNDC3A FXYD1 HAUS5 HCST HMOX2 HSPB6 HTR1F IGFLR1 JAZF1 KIRREL2 KMT2B LRP1B MGRN1 MRPS33 NAGPA NCAPG2 NFKBID NMRAL1 PAM16 PNPLA7 PROSER3 PSENEN PTK2 PTPRN2 ROGDI SDHAF1 SEC14L5 SMIM22 TAS2R4 TAS2R5 TFAP4 TMEM178B TRAPPC9 TYROBP U2AF1L4 UBALD1 UPK1A VIPR2 WEE2 ZBTB32 ZNF500
Column: ALZ-21-e14461-s003.xlsx-Supplementary_Table_37-Unnamed_8

Genes (29): ABTB2 ALG10 ARMC2 ARRDC4 CAT CEP57L1 CLNK CRAT DRD5 ELF5 FOXO3 HS3ST1 JMY LRRIQ1 MED4 MICAL1 MSH3 NRXN3 SESN1 SLC2A9 SMPD2 SNX3 SYT13 TENT2 TP53I11 TSPAN18 TSPAN19 WDR1 ZNF518B
Column: ALZ-21-e14461-s003.xlsx-Supplementary_Table_38-Unnamed_0; ALZ-21-e14461-s003.xlsx-Supplementary_Table_38-Unnamed_1

Genes (30): ABTB2 ALG10 ARMC2 ARRDC4 CAT CEP57L1 CLNK CRAT DRD5 ELF5 FNDC3A FOXO3 HS3ST1 JMY LRRIQ1 MED4 MICAL1 MSH3 NRXN3 SESN1 SLC2A9 SMPD2 SNX3 SYT13 TENT2 TP53I11 TSPAN18 TSPAN19 WDR1 ZNF518B
Column: ALZ-21-e14461-s003.xlsx-Supplementary_Table_38-Unnamed_8

Genes (44): ABCA1 ABCA7 ADAM10 ADAM17 ADAMTS4 APH1B APOE BIN1 CASS4 CCDC6 CD33 CLU COX7C CTSB CTSH ECHDC3 FERMT2 FOXF1 GRN HAVCR2 ICA1 IDUA IL34 INPP5D LILRB2 MAF MEF2C MME MYO15A NFIC OR2B2 PILRA PRDM7 PTK2B RBCK1 RHOH SEC61G SHARPIN SLC2A4RG SNX1 TNIP1 TSPAN14 UMAD1 WWOX
Column: ALZ-21-e14461-s003.xlsx-Supplementary_Table_42-Unnamed_5

Genes (45): ABCA1 ABCA7 ADAM10 ADAM17 ADAMTS4 ALPK2 APH1B APOE BIN1 CASS4 CCDC6 CD33 CLU COX7C CTSB CTSH ECHDC3 FERMT2 FOXF1 GRN HAVCR2 ICA1 IDUA IL34 INPP5D LILRB2 MAF MEF2C MME MYO15A NFIC OR2B2 PILRA PRDM7 PTK2B RBCK1 RHOH SEC61G SHARPIN SLC2A4RG SNX1 TNIP1 TSPAN14 UMAD1 WWOX
Column: ALZ-21-e14461-s003.xlsx-Supplementary_Table_43-Unnamed_5

Paper: PMC11880917
